Paper: PMC4198533
Gene lists read by software from the paper's tables and supplementary files (Rummagene). Names were converted to human gene symbols, whatever the organism studied; row order is not kept.

Column: tp201466a.nxml--Gene
Caption: N-acylsphingosine amidohydrolase (acid ceramidase) 1 (ASAH1), ATPase, Class VI, Type 11C (ATP11C) and KIAA1539 (**Table 4**)  Posttreatment transcript levels (RQ; normalized to matched ND controls) of MDD patients by remission statusADCY3AMFRASAH1ATP11CCD59CDR2CMASDGKAFAM46AIGSF4A/CADM1KIAA1539MAFMARCKSNAGAPSME1PTP4A3RAPH1SLC4A1TLR7ZNF291
Genes (19): ATP11C PSME1 SCAPER CD59 NAGA ATOSB MARCKS RAPH1 TENT5A ADCY3 SLC4A1 AMFR CDR2 PTP4A3 ASAH1 CMAS MAF DGKA TLR7
